Gene lists read by software from the paper's tables and supplementary files (Rummagene). Names were converted to human gene symbols, whatever the organism studied; row order is not kept.

Genes (184): GGCX, CA4, SCTR, ADORA1, ALKBH2, BHMT, GRIN2A, A2M, P3H1, CHRNA9, P4HA2, RB1, SLC25A29, HDAC9, VDAC1, SCNN1A, SOD1, ORM1, YES1, DRD1, PTGES3, ADRB2, TNNI3, COL2A1, NQO2, SPTLC3, GAPDH, ALDH7A1, GRIA2, SRD5A2, RAD51, SSTR2, ROCK1, ADORA2A, CACNB1, VDR, FOS, CD3E, HRH1, ADH1A, TUBA3C, CYP2C8, MME, PTH1R, ESRRG, IKBKG, ALDOA, ACAT2, GRIN3A, IMPA2, TBXA2R, NPY, HLCS, NDUFB9, HSP90AB1, NFKBIA, PTGIS, F2R, PTK2, GLDC, ARSA, NR1H2, KCNJ6, GLS, MTR, TAT, PIK3R2, CES1, PRKCD, CDK6, SSTR5, IFNGR1, GLUL, HMGCR, AURKA, CALM1, JUN, CDK2, PPARA, DNMT1, CALCA, APP, OXCT1, CD33, COL1A1, GRB2, CTSK, MMP16, SCNN1G, GLTP, MDH2, LRP1, NPY2R, DPEP1, ABCA1, PARS2, SDS, DRD2, MDM2, SLC1A5, CACNA1G, SEPSECS, TNK2, HRH3, NQO1, NOS1, RAMP3, GLUD1, GOT2, GPHN, COPG1, SLC6A2, CTNNB1, CYCS, DRD5, TP53, HIF1AN, OPLAH, KRT8, ACVR1, TARS1, CKB, PDPK1, SLC25A10, ME2, HCK, FGF2, LDHA, F13A1, IL2RG, AR, PRODH, SUCLA2, SLC6A3, PRKCA, NPY5R, THRB, SPR, CASP1, LGALS3, CD80, PRKAR2A, PAH, PARK7, CACNA1I, FN1, JAK2, PGR, SLC7A1, NPR2, XIAP, ADH1C, CALY, AKT1, CAPN1, POLA2, BAD, FGFR4, CA2, TERT, PRNP, COXFA4L2, CDK1, TYR, CAMLG, CYP3A4, GPX3, CD3G, ADA, CENPE, EGFR, NTRK1, KIF11, NADSYN1, MAPK10, TUBB, IL6, MTAP, PTK2B, MC1R, GRIN1, NR3C1, LRP2, CSK
Column: 41598_2020_72024_MOESM4_ESM.xlsx-Drugs_targeting_Cilia_Genes-Symbol
Caption: between cilia and the nervous system as shown in Fig. 2 and Supplementary File **4**  Supplementary Information 4

Genes (112): GRIA2, EGFR, RAD51, A2M, GRIN2A, ALDOA, ABCA1, VDAC1, THRB, CALCA, KCNJ6, TBXA2R, YES1, CYP3A4, HDAC9, NOS1, GLUL, GAPDH, SLC6A3, CAMLG, AR, GRIN1, NPY, SLC25A10, GLUD1, PRODH, TNK2, NR3C1, COPG1, LRP1, GPHN, DNMT1, GRIN3A, IKBKG, MTR, TUBA3C, F2R, JUN, PGR, SCTR, CA4, MDM2, CA2, SOD1, PPARA, ESRRG, SUCLA2, PRKCD, ARSA, ADRB2, ADORA1, CYP2C8, PRKAR2A, LRP2, HCK, PRKCA, TP53, CYCS, CDK6, PAH, FN1, AURKA, RAMP3, HMGCR, KRT8, TERT, HIF1AN, SCNN1A, CSK, ME2, PTH1R, CTNNB1, TNNI3, GLS, TUBB, CDK1, NQO1, CALM1, COXFA4L2, SCNN1G, GRB2, COL1A1, CACNB1, ROCK1, APP, SSTR5, IMPA2, CDK2, JAK2, LDHA, NR1H2, RB1, PTK2B, NTRK1, MAPK10, ACVR1, HRH3, PTGES3, GGCX, PRNP, CALY, NFKBIA, AKT1, PTK2, TAT, ADA, BHMT, CENPE, ADORA2A, PARK7, COL2A1, XIAP
Column: 41598_2020_72024_MOESM4_ESM.xlsx-Known_Interactors-Symbol
Caption: between cilia and the nervous system as shown in Fig. 2 and Supplementary File **4**  Supplementary Information 4

Genes (67): CD3G, CTSK, MC1R, TYR, CAPN1, FGFR4, HRH1, F13A1, GOT2, OPLAH, CD80, SSTR2, NQO2, SPR, NADSYN1, IFNGR1, P3H1, LGALS3, SLC7A1, CKB, SRD5A2, ALKBH2, ALDH7A1, MTAP, CD3E, MME, ADH1A, POLA2, SPTLC3, GLDC, SLC25A29, ORM1, P4HA2, PTGIS, CD33, CHRNA9, SLC6A2, CACNA1I, MDH2, CES1, GLTP, IL6, OXCT1, NDUFB9, PIK3R2, NPR2, TARS1, CACNA1G, HLCS, SEPSECS, PARS2, IL2RG, CASP1, GPX3, DPEP1, PDPK1, VDR, HSP90AB1, ACAT2, FOS, ADH1C, BAD, KIF11, SLC1A5, MMP16, SDS, FGF2
Column: 41598_2020_72024_MOESM4_ESM.xlsx-Novel_Interactors-Symbol
Caption: between cilia and the nervous system as shown in Fig. 2 and Supplementary File **4**  Supplementary Information 4

Genes (1629): SLC7A1, RBM4, CDC25A, FBL, SNRPN, BLOC1S6, MAGI2, HOXD10, IL2RG, ILK, KIFC1, TLR10, PIP4K2A, HDHD2, KIF3A, ARRDC3, SSH3, PAX6, SPEF2, PHAF1, FUNDC2, CTNNB1, LHX4, MYL11, DRC3, ABI2, CPVL, NSUN4, EPB41L1, HMGXB4, TRIM46, CSPP1, CBFB, SCNN1G, PECAM1, CCNB1IP1, TMEM170A, NDN, DYNLRB2, GTPBP1, DNAAF11, STX16, SLC25A29, PFKP, KCNJ6, DNM2, GATC, DOP1B, DNAJB1, TOM1L1, TNNI3, CFAP210, QRFPR, PRKD3, GALNT10, DMD, NME1-NME2, TRAF3, EFEMP2, UBA7, GRIN2A, TBL1X, HDAC9, CMBL, GABRE, GAL, IFT20, CLU, CDK6, SOD1, TMEM17, H1-5, KCNMB1, CEP76, ACP4, MARK2, TP53, GNA13, CDC5L, SOD2, PDLIM7, FLNC, PEPD, GGCX, TAF1C, SMAD1, AP2M1, MYO10, GNG12, APOC2, UBC, MDM2, H2BC1, MPHOSPH6, NPAT, LCA5, MSI2, DNAJC3, PNMA1, CCNH, SPDL1, MYOG, VDR, PLEKHO1, TAT, KRT31, RAB11FIP3, GNA12, MCHR1, NUCB1, GOT2, DNM3, BBS1, DOC2A, RGS7, CBLB, MOGS, BBS12, PLCB2, CACNB1, EML4, ZNF655, YBX2, CYCS, E2F3, EP300, SYTL3, CHP1, SNAP91, CLTA, ATG4B, CDK18, DZIP1L, COL11A2, PKIG, PLAGL1, NCAPG, TRIB3, F13A1, KRT15, GOLGA2, SSTR2, MAST1, ESRRG, COX7B, TSPO2, MAGEA8, MIB2, CES1, CDK2, FABP4, PRKCD, OTOL1, ODAD1, SUCLA2, DZIP3, GRIN1, NHERF4, WAC, SH3GL3, ZNF142, KRABD2, SSTR5, DRC7, TPBG, DDX3X, DYNLL2, SLITRK3, EXOC1, CD80, IFNGR1, MYOF, MDH2, MOGAT2, TLK2, CDK2AP1, KIF23, SLC25A3, TONSL, SHC1, ST3GAL1, TBX19, AHI1, CEP72, RPL6, ABCA1, ACAA2, SCNN1A, GNAI2, SLC1A5, FIRRM, DNAH3, SVOP, GPRIN2, PLAA, TMEM214, ARL13B, PRKCA, UBA52, DNAH17, HAX1, ZNF263, ADORA1, GRID2IP, PAPLN, PIK3R2, KLC3, NAA30, ODAD3, DRC5, TRIM35, RPP30, PLEKHG2, UBQLN4, MIDEAS, PDE6D, TRIM9, PRRC2A, CTNND2, RIGI, WASHC3, SEMA3A, STAC, KMT2E, RIOX2, PDE8B, CCNA1, CD33, TOMM6, NCOA1, EIF4EBP3, CIBAR1, DEUP1, AKAP3, KRT18, CDKN2A, DNAAF3, NEMP2, ACTN1, CACNA1I, KATNAL1, LARGE1, HAUS1, HLCS, TLE1, AR, MKRN1, DDI2, KIF5A, RPH3A, CALHM5, NIPAL2, PILRA, ACTB, OTUD4, CSRNP2, EFHC1, APOL2, YIF1B, LRP2, EXOC7, TELO2, ZNF417, TAF8, SLC2A6, TCIRG1, HSPA1A, FHL2, USB1, CASP1, ZMYND19, PPP3CA, DNAH7, NME9, ZMYND10, SAC3D1, CRADD, PRKG2, SPR, HTRA2, INVS, RPS13, DNAH10, MTR, TPM3, DNAL4, ZNF319, RBP7, SRPK2, TNFRSF13B, SCN3B, ACVR1, DNAI1, AP3B1, ATP6V1C2, COBLL1, BLOC1S1, SRD5A2, IQGAP1, IFT27, RNF111, CCNB1, DYDC1, CCDC39, CPEB1, DNMT1, SCRIB, TTC23L, PKIB, RBFOX2, CNGA1, DHX57, NPLOC4, CELSR3, BRCA1, NQO1, SPP1, ENTHD1, RAB6B, HS6ST1, NPY, IKBKG, GDAP2, RTRAF, VWA5A, MMD2, APP, HSF5, NECAB2, GNAI3, HGS, RUVBL1, DNAH14, CDR2, DNAH8, KRTAP10-3, DYNLT1, TLN1, SPECC1, L2HGDH, CNOT1, MGRN1, ZFP36, ROPN1L, DYNLRB1, EIF4ENIF1, TRIM42, PYY, SECISBP2L, MSH6, ANO7, ESYT3, TRIM74, DTNB, DYNLT3, SNF8, CDKN1A, KIR3DL1, NADSYN1, HMGCR, IL6, HIPK2, ATL1, SF3B3, SAMM50, CATSPERZ, ERO1A, C1orf216, CPEB2, DRD2, MFAP1, FA2H, FUT4, C7orf57, CA4, KRT13, ZNF569, PRKAR2A, SPAG17, DNAH11, SESTD1, DKC1, POTEI, NR1H2, TGFBI, EXOSC10, TMEFF2, SPAG7, MARK3, SFR1, RPGRIP1L, B3GALT4, DYNC1I1, WRNIP1, E2F2, TUBG1, NR0B2, KIF3B, SDE2, RNF11, USP9X, DAGLB, CPLANE1, INTS1, PPP1R12C, HIP1R, ANAPC13, DAW1, GNA14, LAMA5, CGB7, DNAI4, RGS22, TRIOBP, MAP1B, TRIM23, NAP1L1, MAP2K5, SMN2, ZBTB16, DNALI1, TCF12, TLN2, HUWE1, TRPS1, CAB39, TRIM69, ARR3, RASGRP1, G3BP1, KLHL41, CNIH3, MC1R, ATXN10, COX5B, NTN3, TRAK1, CPQ, RNF181, PTPRN, CACNA1E, PACS2, IL13RA1, GCC1, NUPR1, CDC50B, HOMER3, VPS37D, PNMA5, OR1F1, SPAG1, ACBD3, TSPAN7, GLB1, RHEBL1, SMARCA4, PPARA, CRNKL1, ZNF134, FBXL2, NUP160, HCK, NPHP3, ZFYVE9, UMODL1, REL, SYCE1, ABCC3, RBM10, PDCD5, MCM6, CSK, CCDC102B, ADAD1, HRH1, CS, HSPB9, TADA2B, RAB25, IQCE, ZNF148, TOPBP1, PPP4C, GLCCI1, TSC22D4, RICTOR, FSD2, MVP, MYLIP, TMEM143, DPEP1, AKAP9, EPS8, ALKBH2, SCNM1, CDKN1B, CFAP53, PKD2, CHD2, SLC9A7, EFCAB6, COX5A, IFT43, ERI2, CHMP2A, BEGAIN, HEYL, DYNLT2, PTCH2, MCM4, TSG101, CORIN, P3H1, NSF, RPS14, MAPK6, AK2, APOC3, DYNC1I2, RANBP2, VDAC1, ALG1, VAT1L, PLEKHA3, RNASET2, NOAZFP, ELAVL3, NLRX1, SMC2, KHDRBS3, BARD1, RAB11FIP4, TXNDC17, IHH, TOM1, LMBRD2, PRNP, TCTN3, KLHL23, ISL1, LRRC3, GPR161, RPL3L, NRAS, ME2, SMC3, NPY5R, HSPA4, TRMT112, CCDC92, SEMA7A, SPO11, RTN4IP1, SP1, UBE2E2, NFKBIA, GNB2, DNAAF4, KIF11, LRRC73, NME8, PDCD4, SLC38A6, GALR2, LMO2, PRMT6, CELA2A, ITSN2, CSNK1A1, ERG28, TNK2, P4HA2, ADGRF4, PAX2, LHX3, CDC20, IFT74, RNF126, KXD1, CGB1, ACTN2, KCNJ9, ECM2, NECTIN3, GCKR, KDM1A, TMEM200B, WASF3, PRKN, BHMT, PTGIS, MTA1, TPM1, PRODH, NRBP1, CBY2, COL18A1, CSRNP3, PPP1CB, RPS21, KRTAP5-1, BDKRB1, VPS4B, FLNB, CCDC146, SH2D4A, MSL1, RPLP0, RSPH6A, BUD23, MGAT2, RCN3, PAFAH1B1, C1orf87, PRR23B, ERMAP, IQUB, CHMP5, ANXA5, CCDC87, NDUFAF6, BRMS1, CDC45, GJB2, RAMP3, TENT5C, DHFR2, TOR1AIP1, PAH, WDR35, NIPBL, FKBP7, USP22, RPTOR, CD2AP, LIMS1, TCP11L1, NEK9, FGF13, NPHP4, BCL2L11, PSMB9, DNAAF2, DMAP1, IL10RA, HMBOX1, CERS6, ZNF287, CALM1, CC2D2A, TNIP2, NTRK1, ZNF624, NME5, ETNPPL, CAMK2D, FAM222A, RBL2, RPS8, RPF1, HMG20A, ERP44, FAM186B, TNNT3, DDX24, FHOD1, GBF1, ARL2, DNAJA3, PTGES3, KCTD11, SLC29A4, TRNAU1AP, LRP1, OXCT1, PRPS2, NADK2, MITD1, WDR45B, TERF1, CADPS2, VIM, LYL1, TNFRSF14, CAP1, GRIN3A, KPNA2, PSMA1, PSMC4, USP14, MUL1, ERP29, UBE2I, TRIO, CABIN1, PRAMEF1, SH3GL2, GABARAP, BMPR2, ADAM15, SLC35G2, EWSR1, RPL38, COL4A1, UBR3, SIDT2, SFI1, CEACAM21, RAD21, TREX1, KCNG4, ARHGAP32, AK7, IFT70A, MRE11, IFT172, KRT40, TPD52L2, DNAJC14, STK17B, SRPK1, AADACL3, VPS4A, IQCB1, BMF, CCNP, PTAFR, PPP1R16A, TPCN1, IFT80, TERT, ANP32A, WBP11, LIN7B, NEK2, SGO1, SHROOM3, PRR23C, ACTR3, BBS5, ADA, SPOCK1, E2F1, TTC8, WASF1, CFDP1, DRD1, CALML5, RGS2, MEN1, MSN, TXN, PRRT2, VPS37B, WSB2, LNX1, B9D1, ITGB1, DNAJB11, TTC28, VSIG10, MACF1, OPLAH, GOLGA1, GOLT1B, ECSIT, AFG1L, EGFR, TMEM231, ARFRP1, WDR70, CENPQ, CCP110, CETN3, RSPH10B, PFKM, GJA4, DTNBP1, LRIF1, TXLNA, NEK8, TP53BP2, SPTBN1, TRIM24, ZNF385A, PPFIBP2, TARS1, CHRNA9, HYDIN, SNED1, ZNF354A, INPPL1, FEM1C, LIN52, SKIL, ZUP1, GGCT, CCNE2, RFC5, FAM161A, LOXHD1, POC5, EEF1A1, NINJ1, LAPTM4B, CLXN, CALCA, RPL37A, CCDC42, ARSA, PAK1, DNAH12, ACTR6, TMEM8B, INPP1, MORN3, MRPS35, CHMP1A, KRT8, CKS2, NPM1, STX8, DCLK2, DOCK9, CYBB, C17orf67, CBX5, PANK1, BLTP1, ZFTRAF1, GLUL, STAT4, EPC1, BLZF1, DNAJC21, SLC6A3, IFITM1, SERINC1, CASP8, PGR, GNAZ, PDE12, LMLN, ZNF91, PHLPP1, IKZF3, GMCL1, UBAP1, CRHBP, ACTG1, COL1A1, DPP7, TRAIP, MICU3, ATG7, FN1, CXCR1, AEN, MRPS18A, TPT1, PLA2G15, CETN1, PKD1L1, DYNC1H1, CADPS, DNAJC22, HEPH, GLTP, TTLL12, TEX11, TAGAP, HNRNPA2B1, RB1, KLHL35, EDEM2, URGCP, SPTBN5, PPP1R2B, C1orf50, ATN1, TNRC6B, ATPSCKMT, CLIC6, GIT1, DRC1, INCA1, RPS3A, KCNK17, SPINT3, OSMR, COMMD1, RUVBL2, EEF1D, SLIRP, SMIM43, JAK2, HSCB, KLC1, NARF, FOS, POLH, CLASP2, BBLN, GIPC1, MAPK10, USHBP1, KANK2, DLGAP1, BBS4, ZFYVE19, DIAPH1, NUP62, NPR2, PTH1R, GRIA2, CARD9, MRPS7, ATP6AP1, PAWR, PRDM2, COQ5, PPIL6, IMPA2, NHERF2, ARHGAP21, CDH6, BBS9, MKRN3, DYDC2, FRMD4A, AGAP1, B9D2, UFM1, AKR1B10, HRH3, ENAH, LRSAM1, CNPY4, SDR42E1, EXOC3L2, TRPC3, NPHS1, TMEM201, C12orf76, CCZ1B, CLIC2, AURKA, JUP, ABCA13, PCM1, IFT122, HSF1, JOSD1, SPAG6, ACTC1, KEAP1, CIAO2B, UPK1B, DNAH9, PDPK1, FHL5, CSTF2T, WDR19, LDHA, PLXNA2, RPGR, GPC6, TRMT9B, ORM2, RHOT2, CHMP4C, CEP57L1, ZMYND11, EIF3E, OTUD1, ASF1A, SUDS3, DNAJC27, IGDCC3, APPBP2, ACAT2, CCDC102A, EIF4A3, GLUD1, LENG9, FAM9B, EMILIN1, CD5, KIAA0930, CTDSP1, LMOD1, LRRC56, CSTF3, PDRG1, GNL3, IL32, MAP4K5, ZNF606, BCR, CCDC50, PKD2L1, VIPR1, MDFI, TXN2, AQP3, RSPH4A, APOBEC3A, RPS4X, KIFC3, SGSM1, GTF2B, XPC, FBXO44, PTPN21, OARD1, F2R, CABP2, GLDC, CALHM6, NUDT12, RBL1, MKS1, TESC, RBPMS, GPHN, RPL19, ATG10, SLCO2A1, HSP90AB1, DOC2B, INTS8, HIP1, LMO4, DVL2, BBS2, PPP2R3A, FLNA, CTNNA1, THAP10, ARHGAP35, PPP1R3C, CST1, NEDD4L, TMOD1, SEPTIN4, DGKE, THRB, RALGDS, ZHX1, KLHDC3, FYB2, NDC80, COPG2, GNAQ, ABHD14A, ATXN1, SDCBP, E2F6, GPX3, EFR3B, AP3M1, CENPE, ZBBX, PES1, CAPSL, IFT38, IFT54, DRD5, C2orf69, XIAP, FOXJ1, TMX1, DNAI7, LAMTOR2, FANCA, FBF1, CGB8, CALM2, RGS12, SLC38A8, VPS52, SPTLC3, STXBP4, MT4, IVL, PMCH, CAMLG, UPK2, SYNJ2, DCTN1, CEP290, ZNF419, SEC23IP, DVL1, FOXK1, CNTNAP4, GOLGA4, IFT25, CCDC141, RCOR3, POC1A, CKB, DNASE1L1, JRKL, CSRP2, NOS1, NBPF11, TYR, ATP2B3, CLTC, SMC1B, FGFR1OP2, SLC8B1, ATXN2, NMD3, PLSCR1, SIN3A, BAK1, SAXO1, CRIPT, TBXA2R, FILIP1, CDS2, CCDC93, RAD51, UCHL3, CCDC97, IFT140, MCM3AP, AATF, CPD, COL7A1, DPP3, TTC21B, TMPRSS4, ACTN3, SIGLEC12, CCT5, RFC3, CEP55, TCF4, MAGEB2, ANK2, CENPO, CD3G, SMG8, SHH, SPATA31H1, PARD3, IKZF2, SACS, PTCH1, RALGPS2, EHMT2, GGA3, CDV3, NIF3L1, MAD2L1, GCOM1, POLR2G, RNF43, RPA1, NUBPL, MVB12A, TAB2, RPP25L, ALDH8A1, DNAH5, PLCD1, TAB1, NTRK2, TCTN2, PITPNB, PSEN2, COPG1, AGTPBP1, CBX8, CAV2, DHH, TRH, TGFBR1, PNLDC1, ARRDC1, GATAD2B, ZNF512B, DNAI3, PSG7, FZD5, PDCD2L, PACS1, TRPC1, FGF2, EIF3D, ITIH4, TMEM245, METTL2A, METTL21A, RSPH9, HSPA8, KDM2B, RASGRP3, ALDH7A1, DNAI2, SPTSSA, GAPDH, G6PC2, BAG2, IFT81, MYO18A, ABCE1, NDUFB9, ANAPC2, SMAD4, ATF7IP, MED4, DAP, ODAD2, HDLBP, CCAR2, COXFA4L2, CCDC47, CRYBG3, ABHD15, COASY, SMC1A, GRAP2, SCRN3, MYO5A, KMT5B, H1-1, TLX1, FANCC, NEGR1, ZNF512, HIF1AN, NPIPB3, NPHP1, TP53BP1, MASP2, IMMT, IFT46, GABRG2, MRPS16, ZNF564, TRAPPC14, TP53I13, SIGLEC14, MOB2, ZMYND12, GPR83, PKD1, CYP3A4, LGI1, TPST2, PLSCR3, GTF3A, RBM22, SSR4, KCNH3, WDR72, REDIC1, CD3E, PTF1A, CETN2, COTL1, PAK2, EEF1AKMT3, DNAJB9, SMARCD1, ST13, SMCR8, ODAD4, FNDC3A, PTK2, THAP8, GALR3, SERAC1, TFPT, PKIA, C19orf73, GPS2, HBEGF, KIF2B, PARK7, CCNC, PDX1, ZDHHC17, AMOTL2, BAG3, CETP, SCRG1, TRAPPC4, CPNE2, TCTN1, GABPB1, ASTE1, RILPL2, RPGRIP1, DNAAF1, NRF1, MMP16, ZIC3, DNAH6, AKT1, CABP5, ELAC2, ACOX1, GLS, NUP98, NTRK3, GPBP1, CBY1, HAPLN1, ANKRD13D, STK3, GGA1, MME, RAB44, SOX17, NLGN2, CDK1, CIPC, BCAS1, BRSK1, SUMO1, DPPA4, NUB1, PDCD6IP, DENND2B, LGALS3, CDC37, PARS2, SCTR, IRF2BPL, CHIC2, RPL18A, BBIP1, DLG4, CDK3, TMEM120B, CAPN1, KDELR3, DDX17, MRPL28, MICAL1, RACK1, NQO2, PDIA3, NPY2R, CRTAP, ADGRL3, DNAJC13, DEMA1, CIROZ, TMEM63A, VTA1, MIXL1, DNAH1, TNIP3, DST, PFDN1, RPL11, RAD18, KLC4, ROCK1, ELOC, TUBA3C, ARFGEF3, SPAG16, WDCP, MRPL18, DNAJC19, MFSD11, STUB1, DNAJB13, HTT, TRAP1, UNC119, DCTN2, SVIL, EPB41L2, ADH1A, SH3GL1, CCNA2, DDX3Y, TADA3, GID4, GABRQ, PTPRM, RAB10, NCS1, CCDC63, MYBL2, DNAL1, AMBRA1, UGT3A1, CORO2A, ODF4, FGFR4, KIF4A, FAIM, SH3RF1, IFT52, PXN, COL2A1, OGT, RARS1, SH3BP1, HSF4, YES1, PPP1R12A, PYROXD1, A2M, SRC, JUN, XRCC6, DRC4, ARL6, NKX3-2, PIH1D1, FGFBP2, EXOSC9, HSPH1, NDNF, BAD, TEX28, CSNK2B, VPS37C, SMC4, CYP4F3, TOMM34, TMEM216, ADAP1, SPATS1, ZNF574, RPL22, TTC14, UIMC1, NONO, EIF3A, PKHD1, BBS7, HS3ST5, MBIP, CERK, KHDRBS1, IFT22, DGKZ, SGSH, PIK3R4, EPB41, THEM6, THUMPD1, GNB1, MAST2, RASSF5, TRIM54, NABP1, MEOX2, PVR, PROCA1, AAGAB, DISC1, SDS, CKS1B, TBX2, TROAP, RSPH1, SAP18, VPS37A, CABLES2, NUTM1, TMEM67, TNNI2, ZNF160, CHMP4B, VPS36, TEC, VPS28, ARMH4, RAN, RIBC2, ATP8A2, ADAT1, APTX, PLGLB1, STAMBP, DNAH2, PTK2B, CABLES1, SEPSECS, PAN2, DNAAF5, EPAS1, ORM1, RBM45, TAX1BP1, RSPH3, SIAH1, DES, CTSK, RAB4A, CSN2, ORAI2, HNRNPA3, PPP2R5D, PDCD10, CCDC40, PCSK5, POLR2K, SLC9A8, BRIX1, IFT88, RACGAP1, CYP2C8, VPS11, CUX1, NTHL1, TNNI1, RNF185, MYCBP2, CA2, GET4, ARK2N, RNF41, GRB2, NAA25, PPP1R9B, TUBB, TRIM27, ADRB2, ITSN1, YWHAE, UGT2B11, PPP1R12B, CACNA1G, OLFM1, CCNE1, EDEM1, SLC25A10, CNFN, LIG4, DAXX, ATL3, TNNT1, CHMP1B, KIFAP3, ARID2, FZR1, SKP2, BIRC2, PRKACA, NFE2, ADGRG5, PTPN12, ADH1C, ATP6AP2, RASIP1, TTF2, GJB5, ALDOA, NWD2, PIK3R6, PDCD6, RPS6KA2, NEURL2, ABCF3, POLR3G, NR3C1, CHCHD3, MATN1, FEZ1, TMEM237, TCF23, SLC6A15, CDKN3, WWOX, ZNF337, SLC6A2, DYNLL1, DAZ1, TRAF6, DNAJA4, LILRA5, CLIP2, CDH1, EDIL3, PHOSPHO2, CACTIN, PSME3, RGS17, KRTAP10-8, AK9, RAB28, IHO1, KLHDC9, SUGCT, MVD, PRTG, MTAP, PPL, SCAMP3, SFXN5, SH3KBP1, BCAR1, ILF3, ADORA2A, NUP54, POLA2, MEIG1, DCTN4, CALY, SMO, RSPH14, PARP14, MAPK15, HOXA1, TBC1D7, DRC2, VCL, FABP3, CCN4, CHMP4A, FERRY3, NEDD4, SKA1, CASTOR1, IFT57, NAA50
Column: 41598_2020_72024_MOESM2_ESM.xlsx-Genes_in_the_Interactome-Cilia_Interactome
Caption: predicted for each of the cilia genes using our High-precision Protein–Protein Interaction Prediction (HiPPIP) model4**2**  Supplementary Information2

Genes (950): CRADD, ITIH4, DNAAF3, TSC22D4, GABRQ, SMCR8, LRRC56, CUX1, GALR3, GRIN2A, HSF1, SMC1A, TRAF6, SGSM1, PRKCA, WSB2, HTT, UBR3, HRH3, KRT18, NPHP1, CDK3, IFT43, KANK2, HOMER3, NPIPB3, PIK3R2, SLC25A3, PPIL6, STUB1, SLC9A8, HRH1, CIBAR1, PCSK5, RPH3A, LMOD1, PLXNA2, IKBKG, TNNI1, PTCH1, PTH1R, STX16, GPS2, IFT81, DYNLL1, NSF, PSMC4, PDCD4, WRNIP1, DKC1, EIF3A, RPLP0, TRIO, ZNF417, CDC50B, KIF2B, RPL6, PAK1, MCHR1, SLC1A5, RIOX2, SFI1, SCNM1, EPB41L2, DNAAF11, E2F1, RNF43, RBM4, STAT4, PVR, ZDHHC17, B9D2, TMEM8B, SPDL1, WBP11, PCM1, HSPA4, SPAG7, ELOC, DYNLT2, NUP54, IFT57, NLRX1, CETN1, TPM3, RBL1, CCNA1, VPS4B, MAST2, SGO1, PPP2R3A, DZIP1L, MYO10, CERK, PPP1R12B, RPL19, NINJ1, DOP1B, RILPL2, OTUD1, SMIM43, TTC23L, ZBTB16, VPS28, PECAM1, NHERF4, ZIC3, BBS4, GNAZ, MUL1, NABP1, NCAPG, DNAJC19, RTN4IP1, KIR3DL1, ZNF564, MYOG, RAN, TTF2, UBA7, DNAI4, TGFBR1, ZMYND11, PLEKHO1, IL32, ZNF337, POLR3G, DNALI1, GLDC, SRC, UBQLN4, ARFGEF3, PTK2, NUCB1, PNMA5, PLSCR1, GNB1, PFKP, ZFYVE9, TPM1, PPP3CA, RIBC2, ORM2, SSR4, CCDC40, RPS6KA2, DNAAF5, E2F3, SIN3A, GOLGA1, PKIA, YIF1B, B9D1, TMEM201, UGT2B11, TAB1, BBS7, RGS7, G3BP1, SVIL, SLC2A6, CCDC97, ZFYVE19, SRD5A2, TRPC1, SERAC1, KIAA0930, VCL, PTK2B, SPEF2, DNAJB1, CD33, TRAK1, KCNK17, VPS37C, PKD1, HSPA8, SCTR, PYROXD1, ZNF91, KMT5B, MSI2, TRPS1, CDKN1A, ZFP36, KCNH3, GRIA2, TLE1, PLGLB1, NAA25, TAT, TRH, TMEM237, SOD2, STK17B, PXN, DRC7, RPL22, TAF8, IFT27, TNIP2, FHL5, SNRPN, KMT2E, RFC3, PHOSPHO2, CETN2, STX8, TBXA2R, GPBP1, CBY2, UIMC1, ODAD1, IGDCC3, NEK9, PSG7, PTPRN, MRPS35, VWA5A, BHMT, MARK3, SKA1, SIDT2, KHDRBS3, GIPC1, SSTR2, GLUD1, E2F2, SPAG16, HSPA1A, TP53BP1, DNAJB13, SMAD4, IRF2BPL, STAMBP, GCOM1, OTUD4, TTC14, SLC8B1, INVS, TOM1, NECAB2, CCNB1IP1, ZHX1, VPS36, TEX11, POC5, UBC, ODAD3, LENG9, SLC7A1, PDX1, DYNLT1, PPP1R12C, DDX3X, DNAH14, MRPS18A, BBS1, SYTL3, SPAG6, SLC38A8, TGFBI, TLK2, CDK1, FEZ1, PRKACA, MITD1, NPR2, TCIRG1, ZNF624, MSH6, RPP30, ERO1A, GPX3, LHX3, MT4, TMPRSS4, TUBB, DNAH5, SCN3B, TOPBP1, LYL1, FAM186B, CAPN1, KDELR3, PRODH, LOXHD1, WAC, SOD1, SUGCT, CETP, PDCD2L, SPINT3, ZNF148, ZNF319, TMEM67, SAP18, PRKD3, RAB11FIP4, USP22, IFT25, TRIM69, GNAI2, NQO2, REL, ILF3, QRFPR, RGS12, RALGPS2, H2BC1, DRC4, TMEM143, ZNF287, RPS3A, SLCO2A1, UFM1, IL2RG, MCM4, TXN2, RBFOX2, IKZF3, SEMA7A, EPS8, RNF185, ROPN1L, TPBG, MIB2, WASF3, PDRG1, CFAP53, HSF5, PLAGL1, TBL1X, WDR70, CEACAM21, GNL3, CFAP210, PSEN2, MVP, PLCB2, ZNF142, IFT172, GTF3A, TNNT1, PARS2, TMEM216, PAN2, RPGRIP1L, RPGR, SPTLC3, SHC1, NPAT, SLC6A15, RSPH14, IFT88, TMEM200B, NPY5R, NMD3, PDCD6IP, SLC6A2, RHEBL1, GABRE, RAB44, USP14, PSMB9, THAP10, TNIP3, MYLIP, TMEM63A, TELO2, UPK1B, BEGAIN, ZMYND10, IFITM1, NQO1, SPP1, INPPL1, TEC, NKX3-2, P3H1, LIG4, DYNLL2, WDR19, ZMYND19, COTL1, MRPL28, UBE2E2, VAT1L, NEK2, PMCH, KHDRBS1, EIF4ENIF1, PGR, DDI2, CDK6, SLC6A3, SDR42E1, IMPA2, KCNJ6, UBE2I, SMARCA4, RAD51, FOXJ1, GNA12, GET4, MOB2, TLX1, GPC6, TSPAN7, TERT, TOMM6, GPR83, GRIN3A, DRD1, CES1, EDEM2, PIH1D1, EXOC7, RPA1, INPP1, NOS1, FOS, PPP1R12A, TCP11L1, GATC, IFT140, DCTN1, PTPN12, PPARA, NEK8, NTRK1, NPY2R, MBIP, PDE8B, SIGLEC12, SMAD1, IFT54, TAGAP, GGCT, IFT20, TBX2, CNFN, PAH, CALCA, TCF4, COXFA4L2, TTC8, EIF4EBP3, KPNA2, TMEM17, TBX19, ATXN10, VPS37B, RBP7, VSIG10, CLXN, MVD, PRKAR2A, CEP290, SPAG1, POTEI, XPC, FGFBP2, PYY, SLC29A4, NEMP2, ZNF263, CDC20, ZNF574, PPP4C, CKS2, NDUFB9, WWOX, RSPH9, MICAL1, DYNLRB2, FANCC, TCF23, ENAH, IFT22, GABRG2, RASGRP3, TMOD1, FGF2, ZNF655, SH3GL2, OTOL1, RICTOR, PRKG2, SH3KBP1, RPGRIP1, KCNG4, POC1A, SH3BP1, RAB10, SSTR5, NAP1L1, TRMT112, DYNLT3, TP53BP2, GNB2, HMGXB4, PARD3, PPP1R2B, EXOSC10, USP9X, TTC21B, MTA1, RUVBL2, KIF3B, PLSCR3, PANK1, SEPSECS, NHERF2, DNASE1L1, EEF1D, TRIM54, MAST1, RBM10, HAUS1, TPT1, TOR1AIP1, HOXD10, PDE6D, RSPH3, WASF1, SMG8, TXN, NUB1, NUP98, NEDD4L, HYDIN, DNAI3, UMODL1, PAK2, NRF1, KRT13, NFKBIA, RBL2, TUBG1, VPS11, CCDC63, TMEM245, SMARCD1, NME1-NME2, GPRIN2, TNNI2, INCA1, CPEB2, GNAI3, TRAPPC4, RAD21, PKD2L1, RASIP1, MCM6, RB1, SUCLA2, SLC25A29, EPB41, GJA4, IQCB1, SLC35G2, KRABD2, TNFRSF13B, IQUB, GTPBP1, KLHL41, ZNF512B, ELAVL3, NRAS, PROCA1, KLHL23, RAB11FIP3, PTGES3, INTS1, RPL38, GOLT1B, PTGIS, TNNI3, SLC9A7, DRD2, VDR, EDEM1, TSPO2, SPAG17, ODAD4, TCTN1, SGSH, IL10RA, TERF1, GLS, CLIC2, KDM1A, NME8, SPR, METTL2A, PKHD1, SDCBP, KLC3, DNM2, ZNF606, SOX17, HGS, MIXL1, ST13, LIN52, ZNF134, PKD2, XIAP, FAIM, PRR23B, LHX4, TONSL, RNF181, VPS52, HMGCR, TPCN1, OGT, SPECC1, RSPH4A, EEF1AKMT3, ME2, KLC1, ERI2, VIPR1, IL6, TXNDC17, GPHN, GNA13, CLU, RARS1, JUN, SECISBP2L, IVL, LDHA, CHMP5, ORAI2, P4HA2, LIN7B, TRPC3, EXOC3L2, SKP2, NBPF11, CCN4, MRE11, PARK7, JRKL, TMEM231, STXBP4, PIK3R6, CETN3, MARCHF6, MMP16, SMC3, TTLL12, PLCD1, EFHC1, SPATS1, KCTD11, RFC5, GOT2, GJB2, VPS37D, HSPB9, PRKCD, PTAFR, TMX1, TRNAU1AP, NOAZFP, PAFAH1B1, NCS1, HAPLN1, METTL21A, LMO2, CBY1, PDE12, TARS1, RAB28, EWSR1, PEPD, GLUL, PFKM, MYBL2, FANCA, PDCD10, TXLNA, DNAL4, KCNJ9, CKS1B, SPTSSA, PARP14, SIAH1, XRCC6, NPHP4, SMO, EIF3D, LCA5, PRTG, NECTIN3, RSPH10B, KCNMB1, TPD52L2, GAPDH, FGFR1OP2, DNAI7, IFT38, ECSIT, EEF1A1, SH3RF1, TYR, L2HGDH, RPL11, BUD23, ST3GAL1, RPP25L, TENT5C, PAX6, KRTAP10-3, DNAH2, F13A1, GGA1, PPP1R16A, NDNF, THUMPD1, DHFR2, PAWR, RCOR3, SPO11, URGCP, NDC80, HMBOX1, PRMT6, SLC25A10, SIGLEC14, RPL3L, DNAH1, SHH, GPR161, KLHL35, MSN, YES1, DNAJC3, MEOX2, NME5, NIF3L1, RGS2, SUDS3, TFPT, SRPK1, NUP62, LRIF1, LGALS3, MAD2L1, TTC28, SMC1B, UNC119, TNRC6B, RCN3, WDR72, MKS1, TLN1, SH3GL1, UCHL3, SACS, CNOT1, ZNF385A, TESC, SHROOM3, CCNP, TBC1D7, YWHAE, CGB1, EPAS1, NARF, ODF4, PAX2, FN1, DRC1, BBS2, SLITRK3, TUBA3C, PKIG, NME9, MTR, PTPRM, UBA52, NLGN2, ODAD2, VPS37A, MC1R, TRAP1, EHMT2, PRPS2, USHBP1, RAB25, ZNF419, PPP1CB, DYNLRB1, CTSK, TRIM9, PRRC2A, CGB8, RBPMS, RAB4A, KLHDC9, DNAI1, ZNF354A, MAP2K5, CDC25A, SP1, GALR2, SEC23IP, MAPK10, HSP90AB1, TAF1C, PFDN1, RSPH1, CNGA1, TRIB3, PRAMEF1, PKIB, DNAL1, TMEFF2, LNX1, NUPR1, RPTOR, MAP4K5, ZNF569, H1-1, MED4, WDR45B, GIT1, PRDM2, CDK2, SLIRP, HSPH1, TRIM24, RAMP3, UPK2, MRPS16, PKD1L1, GRIN1, NTRK2, TNK2, GNA14, PLEKHG2, MAP1B, DNAH11, PPP1R3C, ARL6, EPB41L1, SDS, RPL18A, TROAP, SCRN3, TSG101, GLB1, CRYBG3, MPHOSPH6, E2F6, RANBP2, DRC5, PPL, HIP1R, MFSD11, USB1, PIP4K2A, NPHP3, SF3B3, RHOT2, VTA1, PIK3R4, CGB7, SH2D4A, KXD1, RBM22, SH3GL3, FHOD1, HSCB, UBAP1, YBX2, IFNGR1, CORIN, TREX1, DRC3, POLH, TOMM34, PSME3, VIM, FLNA, TRIOBP, TP53I13, SEMA3A, TEX28, CDKN1B, SCRG1, RASGRP1, RPS8, NDN, STK3, MORN3, RPS4X, RAB6B, DNAAF2, ZUP1, RPS14, PSMA1, DNAJC22, HSF4, STAC, DNAH7, ZMYND12, POLR2G, GJB5, CDKN3, SDE2, CTNNB1, PPP1R9B, VDAC1, UGT3A1, SYNJ2, SAMM50, ZBBX, SRPK2, RUVBL1, MYO5A, ZNF160, LILRA5, SPOCK1, PRR23C, IFT80, TMEM214, GNAQ, JOSD1, NTRK3, TNFRSF14, H1-5, RACK1, THAP8, PRKN, MAGI2, LARGE1, SUMO1, RNF11, TCTN2, FABP4, MDFI, FZR1, ZNF512, TMEM120B
Column: 41598_2020_72024_MOESM2_ESM.xlsx-Genes_in_the_Interactome-Unnamed_1; 41598_2020_72024_MOESM2_ESM.xlsx-PPIs_in_the_Interactome-Gene_2
Caption: predicted for each of the cilia genes using our High-precision Protein–Protein Interaction Prediction (HiPPIP) model4**2**  Supplementary Information2

Paper: PMC7515907 (part 1 of 2)
